Paper: PMC11967249
Gene lists read by software from the paper's tables and supplementary files (Rummagene). Names were converted to human gene symbols, whatever the organism studied; row order is not kept.

Column: CAS-116-1094-s003.docx-0-Point_mutant_gene_Gene_Symbol
Genes (137): A2M, ABL1, ACVR1B, AKT2, ALK, ANGPT2, ARAF, ASCL4, ATRX, B4GALT3, BAP1, BCL2L11, BLM, BRAF, BRIP1, C1S, CBLB, CD274, CD74, CDC42, CDK6, CDK8, CDKN2C, CFLAR, CIC, CSDE1, CUL3, DAPK1, DICER1, DOT1L, EED, ELAC2, EPCAM, EPHB2, ERBB4, ERCC2, ESR1, EXT2, FANCF, FAT3, FCGR3A, FGF23, FGFR1, FGFR3, FLT4, FPGS, GALNT12, GDF15, GNA13, GNAS, GPS2, H3-3B, H3C1, H3C10, HDAC8, HLA-B, HRH2, ICOSLG, IFNGR2, IGF1R, IKZF1, INPP4A, IRS2, KAT6A, KIF1B, KMT2A, KMT2B, LATS1, LYN, MAP2K2, MAPK3, MDC1, MERTK, MET, MPL, MSH6, MTOR, MYB, MYCL, NAT1, NCOA3, NEK11, NFKBIA, NPM1, NSD2, NTHL1, NTRK2, NUTM1, PAX5, PCBP1, PDK1, PIK3C2B, PIK3R1, PLK2, POLH, PPP6C, PRKAR1A, PRKN, PROKR2, PTCH2, PTPRB, RAC1, RAD51D, RASA1, RELA, RICTOR, RPA1, RPS6KB2, RUNX1, SBDS, SDHA, SEMA3A, SETBP1, SH2D1A, SLIT2, SMARCA2, SMARCE1, SOCS1, SPOP, SRSF2, STAT5A, SUZ12, TBX3, TENT5C, TERT, TIPARP, TMPRSS2, TNFSF11, TP63, TRRAP, TSHR, TUBB, UGT1A1, VEGFA, WT1, XRCC2, ZNF521

Column: CAS-116-1094-s003.docx-0-Point_mutant_gene_Gene_Symbol_1
Genes (134): ABCB4, ACVR2A, AKT1, AKT3, ANKRD11, ARFRP1, ASXL1, AURKA, BABAM1, BARD1, BCL2, BCL2L2, BMPR1A, BTG1, CALR, CBR1, CCNQ, CD276, CDC73, CDK8, CDX2, CHD2, CRBN, CSF1R, CUL4A, DAXX, DIS3, DPYD, EGFL7, EGFR, ELANE, ELOC, EPHA2, EPHB4, ERCC3, ETV1, EZH1, EZH2, FANCG, FAT4, FCGR3B, FGF3, FGFR2, FGFR4, FNTA, FRK, GATA1, GEN1, GNAQ, GREM1, H3-3A, H3-5, H3C11, H3C2, HDAC9, HLA-C, HSD17B3, ID3, IGF1, IGF2R, IL10, INPP4B, ITGB2, KDM5A, KIF5B, KMT2C, KRAS, LATS2, LZTR1, MAP2K3, MAPK8, MDM2, MET, MPL, MRE11, MSI1, MTUS1, MYBL1, MYCL, NAT2, NF1, NKX2-1, NR3C1, NSD3, NTRK1, NTRK3, P2RY8, PARP1, PDCD1, PDGFRA, PDPK1, PIK3C2G, PIK3R2, PMAIP1, POT1, PRDM1, PRKCA, PRSS1, PTEN, PTPRD, RAC2, RAD52, RB1, RET, RIT1, RPL22, RPTOR, RUNX1T1, SDC4, SEMA3E, SERPINB3, SETD2, SHOC2, SLX4, SMARCA4, SMC1A, SOS1, SPRED1, SSTR2, STAT5B, SYK, TET1, TLR4, TNFSF13B, TP73, TSC1, TUBD1, UPF1, USP12, VEGFB, WWTR1, XRCC3, YAP1, ZNF703

Column: CAS-116-1094-s003.docx-0-Point_mutant_gene_Gene_Symbol_2
Genes (137): ABL1, AGO2, AKT2, ALB, APC, ARID1A, ASXL2, AURKB, BACH1, BBC3, BCL6, BCR, BRAF, BTG2, CARD11, CBL, CCN6, CCND1, CD70, CDH1, CDKN1A, CEBPA, CHD4, COP1, CREBBP, CSF3R, CTNNB1, CUL4B, DCUN1D1, DIS3L2, DROSHA, EGFR, ELF3, EPHA3, EPHB6, ERCC4, ETV4, EZH2, FANCA, FANCI, FBXW7, FGA, FGF19, FGF4, FGFR3, FH, FLT3, FOXA1, FUBP1, GATA2, GID4, GNAS, GRIN2A, H3C12, H3C3, HCK, HES1, HGF, HMBS, HSD3B1, IDH1, IGF1R, IL6R, INPPL1, ITK, JAK1, KDM5C, KIT, KMT2D, KMT5A, LCK, MACF1, MAML1, MAP2K4, MAPK8IP1, MDM4, MGA, MS4A1, MSI2, MUC1, MYB, MYC, MYCN, NBN, NF2, NKX3-1, NOTCH1, NRAS, NTRK2, NUTM1, PAK1, PARP2, PDCD1LG2, PGR, PIK3C3, PIK3CA, PIK3R3, PMS1, PPARG, PRDM14, PRKCB, PRSS8, PTK2, PTPRO, RAD21, RAD54L, RBL1, RNASEL, ROS1, RPL5, RRAGC, RUNX3, SDHA, SERPINB3, SERPINB4, SHQ1, SMAD2, SMARCAL1, SMC3, SOX10, SPRY4, STAG2, STAT6, TACC3, TCF12, TET2, TMEM127, TOP1, TPM3, TSC2, TUBE1, UROD, VEGFA, VEZF1, XIAP, YAP1, ZNRF3

Column: CAS-116-1094-s003.docx-0-Point_mutant_gene_Gene_Symbol_3
Genes (135): ABL2, ADGRB1, AIP, ALK, APCDD1, ARID1B, ATF1, AXIN1, BCL10, BCOR, BRAF, BRCA1, BTK, CARM1, CCND1, CCND2, CD74, CDH23, CDKN1B, CENPA, CHD7, CTCF, CXCR4, DDB2, DNAJB1, DNMT3A, DUSP4, EGR3, EML4, EPHA4, ERBB2, ERCC5, ETV5, EZR, FANCB, FANCL, FCGR1A, FGF10, FGF3, FGF6, FHIT, FOXA2, FOXL2, FYN, GATA3, GJB2, GNRHR, GRM3, H3C14, H3C4, HDAC1, HGF, HNF1A, HNF4A, HSD3B2, IDH2, IGF2, IL6ST, INSR, JAK1, JAK2, KDM6A, KIT, KLF4, KMT2E, LIMK1, MAF, MAP2K1, MAP3K1, MAPKAP1, MECOM, MITF, MSH2, MSR1, MUTYH, MYC, MYD88, NAB2, NCOA3, NFATC2, NOTCH1, NOTCH2, NRG1, NSD3, NTRK3, PAK3, PARP3, PDE11A, PDGFRA, PHF20L1, PIK3CA, PIM1, PMS2, PPM1D, PREX2, PRKCG, PSMB1, PTP4A1, PTPN11, PTPRS, RAD50, RAF1, RBM10, RGPD3, RNF43, RPS14, RRAS, RSPO2, RXRA, SDHAF2, SERPINB4, SF1, SF3B1, SIX1, SMAD3, SMARCB1, SMCHD1, SOX17, SPTA1, STAT1, STK11, TAF1, TCF3, TFG, TMPRSS2, TOP2A, TPMT, TSHR, TUBG1, USHBP1, VHL, WNT10A, XPA, YES1, ZRSR2

Column: CAS-116-1094-s003.docx-0-Point_mutant_gene_Gene_Symbol_4
Genes (134): ACTL6A, ADGRB2, AJUBA, ALOX12B, APLNR, AR, ARID2, ATIC, AXIN2, BCL2, BCORL1, BRCA1, BRCA2, BUB1B, CASP8, CCND3, CCNE1, CD79A, CDK12, CDKN1C, CFH, CHEK1, CRKL, CTLA4, CYLD, DDR1, DNMT1, DUSP6, EGFR, EIF1AX, EMSY, EPHA5, ERBB3, ERF, ETV6, F8, FANCC, FANCM, FCGR2A, FGF12, FGF4, FGF7, FLCN, FOXL2, FZR1, GATA2, GATA4, GLI1, GPC3, GSK3B, H3C13, H3C6, HDAC2, HIF1A, HNF4A, HRAS, HSP90AA1, IFNAR1, IGF2R, IL7R, IRF2, JAK2, JAK3, KDR, KLF5, KMT2A, KNSTRN, LMO1, MALT1, MAP3K13, MAX, MDM2, MED12, MKNK1, MSH3, MST1, MYB, MYCL, MYH9, NCOR1, NFE2L1, NOTCH2, NOTCH3, NRG3, NSD3, NUBPL, PAK5, PARP4, PDE4DIP, PHF6, PIK3CB, PLCG1, PNRC1, PPP2R1A, PRKAA1, PRKACA, PRKCI, PSMB2, PTP4A3, PTPRT, RAD51, RARA, RECQL, RET, RHBDF2, ROBO1, RPS6KA3, RRAS2, RXRB, SDC4, SDHB, SESN1, SF3B1, SLAMF7, SMAD4, SMARCC1, SMO, SOX2, SRC, STAT2, TAP1, TCF7L2, TGFBR1, TNFAIP3, TOP3A, TRAF2, TSHZ2, TYR, USP12, VTCN1, WHR1, WNT10B, XPC, ZFHX3

Column: CAS-116-1094-s003.docx-0-Point_mutant_gene_Gene_Symbol_5
Genes (133): ACTL6B, ADGRB3, AKAP9, AMER1, APOB, ARID5B, ASCL2, ATM, AXL, BCL2A1, BCR, BRCA2, BRD4, C1QA, CBFB, CCNE1, CD79B, CDK2, CDK4, CDKN2A, CFHR1, CHEK2, CRLF2, CTNNA1, CYP17A1, DDR2, DNMT3A, E2F3, EIF4A2, EP300, EPHA7, ERBB2, ERBB4, ERG, EWSR1, FAM135B, FANCD2, FAS, FCGR2B, FGF14, FGFR1, FLT1, FOXO1, GAB2, GATA6, GLI3, GNA11, GPR101, GSTT1, H1-2, H3-4, H3C7, HDAC3, HOXB13, HSPA4, IDH1, IFNAR2, IKBKB, INHA, IRF4, JAK3, KDR, KEAP1, KLHL6, KRAS, LRP1B, MAML1, MAP3K14, MC1R, MDM4, MEF2B, MET, MLH1, MSH4, MST1R, MYBL1, MYCN, MYOD1, NCOR2, NFE2L2, NOTCH3, NOTCH4, NRG1, NSD1, NUF2, PALB2, PAX5, PDGFRA, PHOX2B, PIK3CD, PLCG2, POLD1, PPP2R2A, PRKACA, PRKD1, PSMB5, PTPN11, QKI, RAD51B, RAF1, RARB, RECQL4, RHEB, RICTOR, ROCK1, RPS6KA4, RSPO2, RXRG, SDHC, SESN2, SGK1, SLC34A2, SMAD7, SMARCC2, SMYD3, SOX9, SRCAP, STAT3, STK40, TAP2, TEK, TGFBR1, TGFBR2, TNFRSF14, TP53, TRAF7, TTF1, TYRO3, USP48, WAS, WNT7B, XPO1, ZNF148

Column: CAS-116-1094-s003.docx-0-Point_mutant_gene_Gene_Symbol_6
Genes (133): ABRAXAS1, ACVR1, ADGRA2, AKT1, ANGPT1, AR, ASCL2, ATR, B2M, BAK1, BCL2, BCL2L1, BIRC3, BRD7, C1R, CBL, CD22, CDC25C, CDK4, CDK6, CDKN2B, CFHR2, CHUK, CROT, CTNNB1, CYSLTR2, DDX3X, DNMT3B, EDNRA, EIF4E, EPAS1, EPHB1, ERBB3, ERCC1, ERRFI1, EXT1, EZR, FANCE, FAT1, FCGR2C, FGF19, FGFR2, FLT3, FOXP1, GABRA6, GDF1, GNA11, GNAQ, H2BC5, H3-3A, H3C8, HDAC4, HLA-A, HRAS, HUWE1, IDH2, IFNGR1, IKBKE, INHBA, IRS1, JUN, KEL, KIT, KMT2A, LASP1, LTK, MAP2K1, MAPK1, MCL1, MED12, MEN1, MLH3, MSH2, MSH5, MTAP, MYC, MYD88, NAB2, NEGR1, NFE2L3, NOTCH4, NRAS, NT5C2, NTRK1, NUP93, PALLD, PBRM1, PDGFRB, PIGF, PIK3CG, PLK1, POLE, PPP4R2, PRKACB, PRKDC, PTCH1, PTPN13, RAB35, RAD51C, RARA, RARG, REL, RHOA, ROS1, RPS6KB1, RTEL1, RUNX1, RYBP, SDHD, SESN3, SH2B3, SLC4A1, SMARCA1, SMARCD1, SNCAIP, SPEN, SRD5A2, STAT4, SUFU, TBL1XR1, TERT, THADA, TNFRSF8, TOP3A, TP53BP1, TRPS1, TUBA1A, U2AF1, USP8, WEE1, WRN, XRCC1, ZNF217

Column: CAS-116-1094-s001.docx-0-Gene_Symbol
Genes (5): ATM, BRCA2, FANCD2, RAD51C, XRCC3

Column: CAS-116-1094-s001.docx-0-Gene_Symbol_1
Genes (5): ATR, BRIP1, FANCE, MRE11, RAD51D

Column: CAS-116-1094-s001.docx-0-Gene_Symbol_2
Genes (5): ATRX, CDK12, FANCF, NBN, RAD52

Column: CAS-116-1094-s001.docx-0-Gene_Symbol_3
Genes (5): BAP1, CHEK1, FANCG, PALB2, RAD54B

Column: CAS-116-1094-s001.docx-0-Gene_Symbol_4
Genes (5): BARD1, CHEK2, FANCI, RAD50, RAD54L

Column: CAS-116-1094-s001.docx-0-Gene_Symbol_5
Genes (5): BLM, FANCA, FANCL, RAD51, RPA1

Column: CAS-116-1094-s001.docx-0-Gene_Symbol_6
Genes (5): BRCA1, FANCC, FANCM, RAD51B, XRCC2

Column: CAS-116-1094-s005.docx-0-Gene_Symbol
Genes (56): ABI1, AFF4, ASXL1, AXL, BCL3, BLNK, CAMTA1, CCND2, CDKN2A, CEP43, CHMP2A, CLTCL1, CRLF2, CUX1, DGKH, EIF4A2, ENTPD1, ETV1, FBXW2, FNBP1, FUT8, GPI, HMGA1, HOXA9, IQGAP2, JAK3, KIF5B, LCP1, MAFB, MET, MLLT3, MSN, MYH9, NF1, NOTCH2, NTRK3, P2RY8, PCSK7, PER1, POU2AF1, PSIP1, PUM1, RANBP2, RET, RUNX1T1, SET, SLC1A2, SS18L1, STAT6, TBL1XR1, TFE3, TNFRSF11A, TPR, VCP, YPEL5, ZMYM2

Column: CAS-116-1094-s005.docx-0-Gene_Symbol_1
Genes (56): ABL1, AFDN, AKT3, ASXL2, BAALC, BCL6, BMF, CARS1, CCND3, CDX2, CHN1, CNTRL, CSF1, DAZAP1, DNMT3A, ELF4, EP300, ETV4, FBXW7, FGFR2, FOXO1, GAS7, HAVCR2, HMGA2, HOXC11, IKZF1, IRF4, JAZF1, KLK11, LMO1, MALT1, METRNL, MTCP1, NAB2, NF2, NPM1, NUMA1, PAFAH1B2, PDCD1, PHF1, PPFIBP1, PSMB2, RAP1GDS1, RHOH, RUNX2, SETBP1, SNRPD3, SSBP2, STIL, TCF12, TFG, TNIP1, TRIM24, VPS29, YWHAE, ZNF384

Column: CAS-116-1094-s005.docx-0-Gene_Symbol_2
Genes (57): ABL2, ALK, ATF1, BCAT1, BCL7A, BRAF, CBFA2T3, CD22, CEBPA, CHST11, COL1A1, CSF1R, DDIT3, DUSP22, ELL, EPOR, ETV5, FCGR2B, FGFR3, FOXO3, GATA2, HERPUD1, HNRNPUL1, HOXC13, IKZF3, IRS4, KAT6A, KMT2A, LMO2, MAP2K4, MLLT6, MRTFA, MUC1, NACA, NFKB2, NR4A3, NSD2, NUP214, PAX3, PDCD1LG2, PICALM, PPP1CB, PSMB4, RAB7A, RARA, RNF213, SEC31A, SF3B1, SNX29, SSX1, STRN3, TCF3, TFPT, TOP1, TRIM27, ZAP70, ZNF521

Column: CAS-116-1094-s005.docx-0-Gene_Symbol_3
Genes (56): ACSL6, ARHGAP26, ATF7IP, BCL10, BCL9, BTG1, CBFB, CD274, CEBPE, CIC, CREB1, CSF3R, DDX10, DUX4, ELMO1, EPS15, ETV6, FCRL4, FIP1L1, FOXO4, GLI1, HEY1, HOXA10, HOXD11, IL16, ITK, KDM2B, KMT2D, LPP, MBNL1, MLF1, MME, MYB, NBEA, NIN, NRAS, NSD3, NUP98, PAX5, PDE4DIP, PIM1, PRDM1, PTCH1, RABEP1, RB1, ROS1, SEPTIN5, SH3BP5, SPI1, SSX2, SYK, TCF7, TFRC, TP53, TRIP11, ZBTB16

Column: CAS-116-1094-s005.docx-0-Gene_Symbol_4
Genes (55): ADCY9, ARHGEF12, ATG5, BCL11A, BCOR, BTK, CBL, CD28, CEP85L, CIITA, CREB3L1, CTCF, DDX6, EBF1, ELN, ERBB2, EWSR1, FER, FLI1, FOXP1, GLIS2, HIP1, HOXA11, HOXD13, IL21R, IRAG2, ITPKB, KDM5A, KRAS, MLLT1, MN1, MYBL1, NCOA2, NKX2-1, NSD1, NUTM2A, PAX7, PDGFB, PIM3, PRDM16, PTK2B, RAD51B, RBM15, RPL22, SEPTIN6, SH3GL1, SQSTM1, SSX4, TAF15, TCL1A, TLX1, TP63, TTL, WT1, ZCCHC7

Column: CAS-116-1094-s005.docx-0-Gene_Symbol_5
Genes (56): AFF1, ARID1A, ATIC, BCL11B, BCR, CCNB3, CD79B, CHD1, CLP1, CREB3L2, CTLA4, DEK, EGFR, EMC7, ERG, FBN3, FEV, FLT3, FSTL3, GMPS, H4C9, HOXA13, HSP90AA1, IL2RB, JAK1, KDM6A, LASP1, LYL1, MECOM, MLLT10, MNX1, MYC, NDRG1, NONO, NTRK1, OLIG2, PBX1, PDGFRA, PIERCE2, PLAG1, PRRC1, PTK7, RAF1, RCSD1, RPN1, SEPTIN9, SKI, SRSF3, STAG2, TAL1, TEC, TLX3, TPM3, TYK2, WWTR1, ZEB2

Column: CAS-116-1094-s005.docx-0-Gene_Symbol_6
Genes (56): AFF3, ARNT, AUTS2, BCL2, BIRC3, CCND1, CDK6, CHIC2, CLTC, CREBBP, CTNNB1, DENND3, EIF2B1, EML4, ETS1, FBRSL1, FGFR1, FLT3LG, FUS, GPHN, HLF, HOXA3, HSP90AB1, IL3, JAK2, KDSR, LCK, LTAP1, MAF, MEF2D, MLLT11, MSI2, MYH11, NEK6, NOTCH1, NTRK2, OMD, PCM1, PDGFRB, PML, PRRX1, PTPN1, RALGDS, REEP5, RUNX1, SERPINA9, SLAMF7, SS18, STAT5B, TAL2, TET1, TMPRSS2, TPM4, USP6, XIAP, ZFAND3
